Source: Rummagene, which extracts columns of genes from supplementary tables. Genes are given as human symbols even where the study used another organism, and not in the table's order.

Genes (816): LDLRAD1, CFAP144, DCDC2, SELENBP1, C10orf95, RPS6KA6, PIERCE1, PKP3, ALDH1A3, CCDC89, SIX4, ALDH3B2, MRAP2, FBXO36, CRB3, MKX, CD164L2, WDR38, CYP2C18, DCDC2B, CD24, HOATZ, ARMC2, SOX21, AK7, DTHD1, SLC22A23, PCLO, SCNN1B, NEXMIF, ROPN1L, CIMIP2B, MAP1A, SHROOM2, SLC34A2, DYNLRB2, RSPH10B, ANKFN1, ZNF462, BCL7A, LRRC4, IGFBP7, EFCAB6, BBOF1, GNAL, NEK5, KIAA1671, VWA3B, HSPA4L, NR2F2, LCA5, CAPN9, POU2AF3, CDH26, NGEF, TSNAXIP1, CDC50B, ODAD2, TNFRSF19, TRIM29, FABP6, MANSC1, PIGR, CCN2, ERICH2, CFAP45, PTPRF, KIF19, EPN3, ARHGAP29, CERKL, NT5E, GPR162, SLC27A2, ZNF608, GRIK2, FRAS1, DAW1, MUC4, SRGAP3, RIBC1, NEGR1, LIFR, DNAH11, MET, PRR15L, KCNRG, GIPC2, TMEM45B, RSPH1, PCDH1, KCNH3, KDF1, LCA5L, RSPH14, BICDL2, CCDC81, SAMD15, ANKRD18B, RPGRIP1L, CKB, WWC1, DRC3, KLF5, MUC1, SOX9, ZNF474, EMP2, TMEM232, CRISPLD1, CXCL17, SCNN1A, CCDC74B, AGBL4, LRRC49, DEUP1, GRHL2, ERBB4, TSPAN19, ILDR1, LRP11, MCF2L, CAP2, TTLL10, EFNB3, LRATD1, SRD5A2, EFCAB10, C22orf23, CDH3, PCYT1B, ARHGEF38, COL4A5, EHF, DNAH3, AK8, DYDC2, ECT2L, MORN5, ESRRG, TFAP2A, LRIG3, TRNP1, CFAP100, ZBBX, IQCH, WDR31, ANKUB1, IGFBP5, ABHD12B, SOX5, SPEF2, PLS1, SACK1F, LRRC46, DNAH9, DNAH5, COBL, AGBL2, DNAI2, PBX1, DNAH12, FGF14, C22orf15, CLU, GALNT18, PROM1, MS4A8, VWA2, SOWAHB, APCDD1, B9D1, CAV2, OCLN, KIAA0319, NPNT, ALS2CL, PPIL6, KRT8, BAIAP3, DZIP1, ARHGEF37, TEKT1, WDR93, C7orf57, LSR, MFSD6L, TMC4, TIGD4, NPHP1, ECRG4, CP, SLPI, DSG2, FSTL1, LRP6, PLPPR3, EFEMP1, CIMIP6, EPPK1, KIF9, PDZD2, CLDN10, CNN3, STK33, SCARA3, SPAG17, PACRG, SOX2, SLC5A8, PLCH1, EGLN3, SUSD4, IFT56, MAP1B, PHYHD1, BEND7, SLC2A12, ZNF704, CLXN, TTC39A, CELSR1, NFIB, HNF4G, CFAP221, CFAP73, DRC10, LOX, WFDC2, STEAP2, YAP1, CFAP52, MISP, CFAP20DC, BCO2, SEMA3A, CFAP95, NAV2, ANKRD18A, DRC7, SPATA4, PRICKLE2, SACK1E, AP1M2, ARFGEF3, GULP1, OMG, BAALC, CMYA5, MID1, CLDN4, BTG4, RFX3, KNDC1, SLITRK6, RHPN2, MAK, TEX26, TACC2, COL21A1, FAM3D, FZD6, TEX9, RARB, SCIN, CFAP107, CFAP299, KLHDC7A, MYCBPAP, DNAH10, RAB25, ODAD4, NAT14, POF1B, LRRC23, SMIM22, TTC29, ITGB6, DRC5, KLK11, PRSS22, MAP3K19, PPM1E, CHST9, RSPH10B2, GBP6, ISL1, SPATA17, ZC2HC1C, CFAP74, ADGB, SLC13A3, ZDHHC1, TTLL6, DDAH1, TEKT2, DNAH2, KRT7, BNIPL, CCDC60, BMPR1B, FGFR2, KCNK1, CYP4X1, CCDC187, PRR18, MYCT1, SMIM31, PLEKHG7, PPP1R14C, DNER, CFAP161, IRX5, FAM184A, DMRT3, PPP1R9A, MUC16, LMNTD1, PPP1R42, MATCAP2, HHLA2, OTX1, ELF3, SLC2A10, CEP126, UNC119B, PPOX, LRGUK, DMKN, CCDC80, LIMCH1, DTX3, SAXO2, WFDC6, PAWR, DEGS2, ERBB2, CFAP54, MPDZ, SIX1, SPATA18, CDC42BPG, CFAP251, EVPL, TJP3, EXPH5, GIPR, ERBB3, DYNLT5, GGT6, GAS2L2, CFAP206, C3orf52, MAPK15, TSGA10, CFAP44, CFAP70, ENKUR, ATP12A, SLC16A9, TTC23L, ATP7B, ADCY2, CCDC148, SPAG6, PARVA, CDS1, KLHL13, BDKRB2, RASSF10, TOX3, SLC25A4, DNAAF1, PTPRK, RAB36, CYP2J2, IQANK1, CATIP, PGCKA1, CLIC6, TUBA4B, SCD5, CDHR4, DUOXA1, DRC2, KIAA1217, FREM2, CFAP65, ALDH1L1, TSPAN6, ARHGAP39, FBXL7, MAB21L4, CCDC181, AGR2, TMPRSS2, SERTAD4, ST6GALNAC1, CFAP46, AUTS2, SLFN13, KIF6, MNS1, TOGARAM2, CFAP91, MAPK8IP1, PTPRZ1, CFAP210, CFAP126, AKAP6, LNX1, CACHD1, LRRIQ1, ABCC6, CCDC78, CTTN, AQP5, LIPH, FAT1, ADGRG1, ROPN1B, ESRP2, SPMIP6, PERP, CLDN1, PTPN14, ABCA13, SEPTIN5, FOXJ1, ENO4, NME9, ITGB4, TPST1, F3, CNKSR1, IGSF3, KPNA7, FZD3, DDR1, MYO5C, TMEM184A, FAM227A, MOK, SNTN, PRSS8, MROH9, BTC, MSI2, TEKT3, DNAAF6, RIMS1, TMC5, EFCAB7, GSTA1, NTN4, LRRC10B, STXBP6, DYNLT4, BPIFB1, DNAJC22, TSPAN1, SLC7A2, TEAD3, ADGRF1, MAP6, CABCOCO1, PTK7, LRRC74B, DENND6B, NHLRC4, FNBP1L, C11orf16, NRXN3, MARCHF10, ERN2, FHIP1A, FOXP2, FAM174B, SYBU, CNGA4, PZP, ESRP1, VSTM2L, SH3BGRL2, CFAP263, C6orf118, NTN1, PLCE1, CORO2B, PALMD, CAPS2, ADGRV1, TMEM54, LOC102725191, CCDC160, TP73, TSHZ2, CFAP43, FANK1, PTPRT, DUOX1, LYPD6B, SDK1, RBPMS, FAM81B, PITX1, TMEM125, TP53AIP1, RAI14, SPACA9, MUC15, CRACDL, ODAD3, RAET1E, PRSS12, FAM81A, DAPL1, DNAH7, VWA1, C1orf116, CCNO, FAM227B, CCDC146, DNAI3, CIBAR2, CIMIP1, CFAP276, PRR29, TSPAN8, RHBDL2, RASSF6, BAIAP2L1, TMEM231, SYTL5, SDC1, IRX3, RASSF9, SMARCA1, CCDC17, DNAH6, CFAP57, MYRIP, CCDC74A, CCDC190, LRRC73, TPPP3, CCDC33, RIIAD1, ATP6V0A4, ARHGEF4, CFTR, CLDN16, EGFR, GRB7, EYA4, FBXO16, IL20RA, GRAMD1C, CATSPERD, KIF21A, PLCB4, ERICH5, ESPN, CFAP141, SPTBN2, LMO7, NWD1, LRRC56, FBXL13, C10orf67, PRKAA2, EPS8L2, SACK1B, DCDC1, SEMA3F, LRRC43, DNAAF3, ABCA4, TTLL9, HOOK1, CLDN3, DNAI4, SERPINB3, CXXC4, ABO, TMEM40, TTC6, MYO1B, PRSS23, USP43, CFAP96, SAXO4, CAPS, STOX1, ODF2L, CFAP61, RSPH4A, CFAP90, CHL1, TMPRSS4, EYA1, APOBEC4, LAMC2, HYDIN, MYH10, EFHC1, MYO5B, PAX9, SIX2, ARHGAP42, GXYLT2, C9orf152, POU2AF1, MARVELD2, TUSC3, ANKRD66, ZNF750, SLC44A4, PLPP2, RP1, INAVA, KCTD1, ANKRD45, FOXA1, SPAG8, C1orf87, SCGB2A1, RRAD, LAMA3, ADGRA3, PROM2, EPB41L4B, MTSS1, EPPIN, CACNG6, MEIS1, TACSTD2, PIH1D2, MEIS2, TUB, FLACC1, GRIN3B, MARK1, EFHC2, CFAP300, PTGFR, ATG9B, TTC9, ENAH, MAGI1, EFNA1, FBXO15, CDON, AGR3, BCAS1, EPCAM, GRM7, NKX2-1, SPATA6L, WNT7B, FILIP1, ATP2C2, LRRC36, ITGA2, CAPSL, FAM229B, NEK10, KRT80, ANKK1, FHDC1, LRRC71, AKAP14, CFAP69, RGS22, ERICH3, DLEC1, MYH14, IQUB, TSPOAP1, CERS4, PITPNM3, TMEM150C, TEKT4, ADGRF5, NEBL, PTPRU, FMO3, CFAP77, FNDC11, STOML3, PLEKHG5, BICC1, NCKAP1, TRIM2, SVOPL, NAALADL2, SORBS2, AMOT, KRT18, MAL2, FAM13C, MDH1B, ELAPOR1, C21orf58, C6orf132, TMEM98, IFT140, TEAD1, CAPN13, GSTO2, SMIM5, TTC16, SLC4A4, DNAI1, TMPRSS3, PARD3, EFHB, HS3ST6, CFAP58, SPEF1, SLC44A3, VWA3A, IFT81, SLC15A2, MB, CDHR3, PCDHB1, ANKDD1B, EML1, NME5, SDR16C5, KIAA1549, DNAAF8, KLHL32, MARVELD3, CIMIP5, PCDH7, GAREM1, IL5RA, DYDC1, STMND1, VANGL2, DRC1, VTCN1, PPL, TTLL7, RSPH9, FUT2, MORN3, C8orf34, ZMYND10, OSBPL6, SHANK2, MYLK, MECOM, FAM216B, DNAJB13, LRRC18, PPARGC1A, CNTN3, ARHGAP44, GPRC5C, FRMPD2, ADH1C, ANTXR1, LRP2BP, SPAG16, PFN2, RNF152, FXYD3, CGN, RBMS3, ADH6, PLXNB1, RASEF, C11orf97, ABCA5, CIMAP3, DCLK1, MAPK10, TMEM190, KIAA2012, CMTM4, ADGRL2, CHST6, LRRC8E, COL16A1, FA2H, KRT19, FAM149A, ODAD1, ALOX15, DNAI7, AQP4, PTPRN2, PLEKHS1, CCDC30, BOC, ARMC3, PGAP4, ANKRD65, CFAP47, INHBB, TANC1, MTSS2, ANK3, SLC23A1, GABRP, CFAP53, SLC51B, TMEM212, LRTOMT, RIBC2, HCN4, FYB2, CREB3L1
Column: NIHMS1693697-supplement-4.xlsx-Gene_Module_9-AADACP1
Caption: and 40 negative correlations among 24 cell populations and 26 gene modules (Figure 5A; **Table S5**)

Genes (643): FAM53B, ZNF530, NCAPH, RHOC, VGLL3, ATG4B, AKR1C8, FAAP100, USP36, PFAS, GADD45A, H1-5, RAB11FIP5, GINS1, CXCL2, MMP15, ITPKA, PXMP4, CSNK1G2, B4GALT5, LYPD3, RS1, DEPDC1B, SHKBP1, NADSYN1, ZBTB25, DAZAP1, OSM, EVL, PCLAF, F12, UHRF1, FGFR1, TRIM41, TIMD4, BORCS5, DEPDC1, ZC3H12A, EME1, WRAP53, TYMS, BRIP1, RRM2, DSCC1, VPS9D1, ESPL1, HAUS5, CDKN3, GRIPAP1, H4C12, ENPP5, GAS2L1, RAB24, STBD1, KIF15, ATP13A2, GK5, NSUN4, SLC8B1, NUF2, KIF20B, TPX2, STK35, AOC3, PFKP, APOBEC3B, TMEM182, ITGA5, POC1B, CDC6, PRC1, SUV39H1, PSENEN, H2BC9, GRK6, TDRD1, MYO1G, IRF7, CDCA2, FBXO9, MAP2K7, CDC42EP2, ORC1, SASS6, CAPN15, SLC45A1, GCLC, RNF103, SPDL1, SRRT, SMPD4, CDT1, TFR2, POLE2, MAMDC2, FYRD1, LPGAT1, DONSON, SPC25, SPHK2, ZFAND5, IRAK1, NACC2, H2AC14, FST, DFFB, HDAC11, RRAS, MAGEH1, MACIR, CENPK, GMEB2, HCFC1R1, ENKD1, KIF14, AP1B1, GPSM2, KIFC1, JUND, MAP1LC3A, H2AC16, IP6K1, GORASP1, KCNG1, HSPA2, LRP10, IL3RA, NR4A2, ZMYND15, NFE2L2, LMF2, STX4, ZNF551, NRARP, H3C8, RGS2, H2AC7, DUSP8, ESCO2, H2AX, SGO2, PELI1, PDE7B, SUSD6, MCM10, ANKRD28, HYLS1, E2F7, TTC7A, NLRP12, GJA1, STARD4, IFRD1, ZNF503, H2BC17, NR4A3, KIF2C, MYH15, HDGFL2, PPP2R3A, SNX7, MSANTD2, SMAD1, AMHR2, CCNB2, RAD51AP1, KIF4A, RAB23, AUNIP, NCDN, PUS1, AMPD2, CDC20, BORA, GTPBP1, TRAIP, POMT1, SLC19A1, DOCK6, E2F1, H4C1, MXD1, XPO6, RAD51, ZC3H7B, CCNE1, BHLHE40, TRABD, ARHGEF39, ANKRD37, IL4R, IQGAP3, GAA, CALHM2, PORCN, UBA7, CCM2L, ZNF584, XRCC2, BASP1, MND1, BUB1, HASPIN, MAP3K10, ARRDC1, RACGAP1, SH2B3, IMPA2, NET1, GINS4, SH2D3C, WLS, NSFL1C, ZNF436, EREG, ZNF449, RFC3, H3C7, PTTG1, MCM7, BRCA1, NCAPD2, DTL, PSD4, AFMID, DVL1, ZGRF1, CLEC4E, FAM111A, NUSAP1, H3C3, CTSD, MASTL, NR4A1, AICDA, FAM124A, PER1, MAD2L1, ZDHHC23, H2BC13, WIPI1, ZNF165, SKA3, BMP1, MGLL, POLRMT, CYB5R5, KLF13, CNNM4, TOM1L2, TCF19, TRMT2A, LAIR1, CEP89, C11orf24, ZNF281, MSH6, SDC3, PPFIBP2, FBXO3, NRIP3, ST6GALNAC2, H2BC15, SLC19A2, SPAG4, E2F2, KLHDC4, MFAP3L, CD300E, EIF5A2, ZNF331, POC1A, PKMYT1, CTH, ERRFI1, MAP3K20, TROAP, POLR3E, LSMEM1, ATP2B1, NCAPG, CDK2, MYBL2, SPG7, DLGAP5, SCYL3, TMEM169, DNAAF5, MS4A6A, RFC5, INPPL1, WHR1, WDR76, CXCL3, AARS2, RBM39, PTGS2, TRAPPC12, TSPAN9, CDC45, CENPE, FOSB, CCNH, WDR73, TMEM259, BRD9, H2AC21, MXD3, NRM, TMCC3, FBXL19, CHAF1B, HELLS, FOSL2, SPC24, SINHCAF, LYSMD4, PPBP, TRA2B, COASY, PKP2, PTK2, PLK1, SREBF1, EMD, ASPM, SERPINB8, PLEKHG3, NAPRT, FAM135B, TRIM11, PDLIM7, INO80E, GTPBP2, TFE3, CHEK1, ARHGAP4, SAMD1, KIF18B, ZNF367, ACD, SNTB2, CENPL, WDR49, H3C12, NFIL3, WFIKKN1, VGLL4, SH3GL1, TTK, R3HDM4, TBC1D30, ZFYVE19, CIP2A, CIMAP1C, ACAD8, GLYCTK, CSNK1E, LRRC8A, RFNG, GPR157, CDCA5, BBS12, FKBP1B, GAS1, CENPO, DPM2, TFDP1, POTEJ, PAQR4, CHD1, CCDC150, FCHO1, RAB3A, KCTD21, TEDC2, H3C10, FIRRM, ACP2, TOB2, SH3TC1, SHCBP1, ENHO, GMIP, PTK2B, DHX37, DIAPH3, SH3BP4, LIG1, ZDBF2, DHX34, PIMREG, TOM1, NFE2L3, CDK1, ZNF10, RAD54L, MFSD12, FBXO43, CCNF, TPPP, NAA40, H3C2, ZNF250, EXOC3, CKS2, BPGM, GRK2, PBK, KIF11, ATAD2, PDLIM1, FANCA, BLM, CCNA2, H2BC3, HECTD3, LMNB1, CCNB1, SLC9A8, PAK1, SPAG5, TLN1, MBD1, H2BC14, SMAP1, TNFSF15, NOD1, CCNE2, FRMPD1, ILKAP, AMMECR1, C17orf107, STARD8, HEBP2, FRAT1, EML2, PTMS, EDN1, RNF10, PDE2A, ARRDC2, ANKRD10, H2BC18, ZBTB48, ZNF383, EMP1, SYCE2, KCTD11, RUMY2, UBE2C, CAPN2, BAHD1, E2F8, GFRA2, PCSK7, SNAI1, LPCAT1, CCDC34, PELP1, ASF1B, PRMT7, OTUD5, H2AC13, NACC1, KIF20A, SLC11A2, MAP3K11, CARD9, KLHDC10, KLF14, EXO1, ETS2, GAK, ADCY1, AURKB, PTCD1, FAM156A, TK1, H2AC4, CDC25C, SLC25A19, MROH6, CENPP, NOTCH4, PRSS35, NASP, SUPT5H, DNA2, WDHD1, NDC80, KIF22, DUS1L, CEP55, LEMD2, APOLD1, HROB, KLF16, SBNO2, FBXO46, ERCC6L, APOL1, MED16, RBM47, GAS7, PRRG4, DSTYK, HELZ2, CBARP, ARID3B, RUSC2, CYTH1, FAM219A, FANCB, STAT3, PCED1A, TLE4, CHAF1A, ARID5A, PPCDC, CDCA3, HMMR, TAFA4, NABP1, JUNB, CKAP2, SLC12A9, MYRF, KNL1, FRMD8, UFD1, DUSP7, AP2A2, PRR11, STIL, OIP5, GINS3, CHPF2, CENPI, C21orf91, RUNX1T1, DUSP6, HERPUD1, BUB1B, FANCI, ACTN4, USP19, H2AC11, FCRL1, KIF18A, NEK2, BIRC5, SNX33, MELK, VEGFA, ENTPD7, ATP2B2, SRGAP2C, PPP1R37, G0S2, BEST1, CDC25A, CLSPN, CUEDC1, PDK2, VWA7, CCDC188, HMG20B, H2AC12, MAPK7, HES6, ANKRD9, RGS3, SLC2A3, TMEM175, MUC12, CRPPA, FCSK, PSRC1, RAD51D, ORC6, CDKN2C, CABP4, GGH, PRKCZ, CENPA, HJURP, CCNT1, ANLN, ZBTB45, FAM111B, CXADR, ADCY9, ACOT7, NDUFAF5, SCN9A, ATAD5, PLK4, NEDD9, FBXO32, H3C1, TOP2A, GTSE1, SRD5A1, TBC1D10B, CYTH3, ALDH3B1, IKZF1, ZNF282, RECQL4, FANCD2, TGFB2, H3C13, CACFD1, SOCS3, EDEM1, FBXO5, HAS1, CDCA8, HSD11B1L, CHFR, PDK4, SCO2, CARHSP1, FANCM, CAMP, CACTIN, CALCRL, SCUBE3, H3C4, AREG, MAP7D1, SGO1, ORAI1, CDK5RAP3, LDLRAD4, LMNA, PPARD, CHRNB1, SKA1, TEX261, CCDC88B, USP6NL
Column: NIHMS1693697-supplement-4.xlsx-Gene_Module_10-Table_S5_ICLite_Gene_Modules_Related_to_Figures_5_6_and_7
Caption: and 40 negative correlations among 24 cell populations and 26 gene modules (Figure 5A; **Table S5**)

Genes (527): RBAK, PCF11, ZC3HAV1, PAPOLA, BTBD9, AHCYL1, NUP205, RAPGEF2, PLXDC2, HIVEP3, FEZ2, ZNF470, PABPC3, NEMF, CLCN5, UBR2, NFATC3, CPEB4, FBXW2, MED13, ECPAS, KDM5A, RNF111, ZNF585B, MRE11, KRAS, TRIM33, FKBP1A, METTL13, NBAS, QDPR, VKORC1L1, MEF2A, SNX1, RNF26, OGA, MYPOP, LRRFIP1, OXSR1, SIRPA, SLC6A6, ITSN2, HNRNPA0, PCMTD2, ZCCHC2, ZNF516, PAXIP1, TBC1D15, DCAF10, TRAPPC1, WWC2, ZDHHC5, UBAP2, DAGLB, RSBN1, NOMO1, GLG1, USP32, RNF216, SMCR8, ZC3H7A, MPHOSPH9, PDZD8, TXNDC2, PEA15, TACC3, ARHGAP5, ADAT1, RANBP9, NUP153, ZFYVE1, ZNF805, ATP2A2, FRMD4A, NOL8, ETV3, FAM120C, ZMAT3, KIF5B, TMEM131L, SPAG9, CLPTM1, LARP4, RBM7, PLEKHM2, SLC25A28, VAPB, PPP3CA, CCDC6, ZHX2, DNAJC16, PRDM10, ZNF169, MEGF9, BCOR, CCDC88A, FOXK2, ARHGAP11A, RAB22A, CCDC47, ZNF678, ZSWIM6, ATXN7, TMEM170B, ARFGEF1, TNKS2, SREK1IP1, ACE, NUMB, CDC73, PLEKHA3, IRAK3, NCAPG2, ZNF160, USP42, SATB2, GARRE1, YTHDF3, USP47, MAP1LC3B, LANCL1, RAB13, UTP4, MOB3B, WWP2, EPB41L4A, BRPF1, BRCC3, TBC1D24, ACVR2B, G6PD, C18orf54, TMEM168, SH3BP5, VPS26A, SS18L1, TAPBP, MYO5A, RBM28, ZNF490, PUM1, STX7, HMGXB4, RRAGC, ERCC4, ZNF646, DDHD1, RPS6KA5, PDCD4, ACACA, XPO1, SLC7A1, C2CD5, PPP3R1, PALS1, PIK3CA, JMY, ERMP1, MOB1B, SORT1, KIF13A, LYST, MTMR9, C11orf68, CASP2, GTF3C4, SBF2, MECP2, ZBTB38, SEC23IP, TP53BP2, DNAJC13, KDSR, CABLES2, GRINA, SLC25A30, TRIM14, ARK2N, ZFP64, CLTC, HM13, PPP1R21, PRAG1, PDS5A, APBA1, PICALM, IKZF2, MBNL3, KIAA0232, FBXO48, EEFSEC, MEGF8, UBE2R2, VDR, PARP2, VPS53, XRN1, RAPH1, ZFP28, COPS6, FAF2, FMNL3, ZER1, MN1, ZMYM2, GPATCH4, USP7, ZNF638, KDM3A, WDR4, YY2, RNF214, AMER1, SESTD1, MYOF, REL, PCM1, CTNND1, MTMR8, BRCA2, RPL28, EIF2AK4, CUL3, PBDC1, ZNF706, DIAPH2, SMDT1, RASAL2, CPT1A, UNC13B, STRN, RCOR1, SETX, FOXP1, PNN, PPP4R3A, ESF1, ZNF460, MYH9, INO80C, FAM13B, ZBTB43, ZNF654, DAAM1, ZNF623, GTF2A1, TGFBRAP1, SART1, SP1, EDC3, MAP3K4, AGL, USP9X, GANAB, DCAF5, TRIM24, ZNF197, DMXL1, CCDC149, ZBED4, PER3, TIRAP, RBM12B, SKOR1, ZNF660, FOXO3, SMURF1, PLCG2, CWC22, PPP6R1, EPC2, SH3PXD2A, CLOCK, SLC25A44, CORO1C, HIVEP1, CEP104, SMCHD1, ARAP1, STXBP4, S100A11, SEC31A, ZNF777, WASL, KDM4C, CYRIA, NPIPB3, NATD1, HDX, HNRNPA1, CAST, SOS2, SLC36A4, ZNF611, PCYT1A, CSDE1, GOLGA2, COG8, ARFGEF2, ARHGEF5, ZFYVE26, RRBP1, HNRNPU, ZNF280D, GALNT7, FITM1, TAF3, TCF20, KANSL1, BCLAF3, FGD4, WBP11, ZBTB20, ZBTB34, TCF12, NSD2, SMIM10, ARMH3, EVI2B, AIDA, SMARCC1, PARP4, NAA60, UGDH, MGAT5, RPS6KA3, SMARCAL1, GXYLT1, KIDINS220, BEND3, USP31, ARHGAP21, ADAR, TPRG1L, SRM, ROCK2, EEA1, UPF2, FUBP1, E2F3, OR2A7, ZNF451, TRIM62, BMP2K, USP10, SF3B4, AMMECR1L, ZNF182, FIZ1, PITRM1, RAPGEF1, TMEM268, TP53BP1, RANBP3, CELF1, TFAP4, ATP6V0C, TRPV5, RUBCN, USE1, RNF217, POLR1A, IFNAR2, CCDC92, PIAS2, TBL1X, CCDC97, WDR91, CRTC3, GAB1, ZC3H18, RASA1, MMGT1, RBM17, OCRL, CFLAR, UBE2B, SDHC, LATS2, WIPF2, SLC9A1, AFG2A, BBX, IRS2, GOLGA3, ZNF217, RILPL1, ZNF202, FNIP2, SVIL, GAB2, PEDS1, MADD, CNOT6L, TCP11L1, CSTF3, TMED8, PTPN11, MYO6, FCHSD2, HNRNPUL1, AHCTF1, CHD9, RAB5B, JAZF1, ITPR2, GATAD2A, LYSMD3, NEK6, SPTAN1, IQGAP1, TAB3, TRIO, PRICKLE3, HEATR5B, DNAJC2, NOL9, RAB27A, REST, CRTC2, TATDN2, PHKA2, EPB41L1, SLF2, FRY, TIAM1, SLMAP, COG7, PRPF38B, SLTM, YBEY, TMOD2, UBXN4, UBALD1, TSC22D2, L2HGDH, GUSB, PELI2, CRTAP, SYNCRIP, MTMR3, BTRC, KHDRBS1, PHF14, IDS, RPA1, DIP2B, HGSNAT, ASCC2, MAPK1IP1L, LRMDA, IQGAP2, EDEM3, DTWD1, XPNPEP3, TRAPPC10, C3orf62, PPP3CB, LRCH1, ARHGAP1, ZNF398, APOBR, HMGXB3, RAB7A, FAM228B, ZNF25, JHY, FRS2, ZNF354C, CTCF, CTIF, C2CD2, PRP4K, CHMP4B, RBM19, PRKCD, CCNG2, SKIL, ARMC7, GBGT1, MANBAL, PTPRM, ATP7A, TMPPE, NRDC, ICE2, NFX1, YBX3, PURA, RC3H2, TGOLN2, PCYOX1, MT-ND3, PPP2R5D, DET1, ROCK1, CSGALNACT2, SCAMP2, ARHGAP31, CSNK1G1, VPS39, WAS, TUT4, CDC42BPB, KAT7, XPO4, POMK, LONP2, CENPF, GPHN, VAV2, HK2, ATF6B, RBSN, TTC28, PPFIA1, CAMSAP2, PSME4, RANBP2, UBE3B, DOCK1, PITPNA, CILK1, SGPL1, MAP4K4, RTL8A, UBQLN2
Column: NIHMS1693697-supplement-4.xlsx-Gene_Module_11-ABL2
Caption: and 40 negative correlations among 24 cell populations and 26 gene modules (Figure 5A; **Table S5**)

Genes (470): PKM, FASTKD4, R3HCC1, MGST3, PSMD14, IER5, POR, TPM3, PRDX3, AK2, PSMB8, DCTN2, TPI1, CHCHD2, DHX16, TSSC4, PSMA3, COX6B1, PRDX1, TRADD, MTCH1, NECAP2, REXO2, AURKAIP1, TCTN3, DNAJA3, TMEM115, CFAP298, TMEM59, CBX8, MRPL28, BAP1, PLEKHB2, MRPS21, CIAPIN1, SMIM12, RAB1B, CAP1, PEX2, HAGH, SNRPB, BUD23, SERF2, ALDOA, PARK7, MRPL58, COX7B, SEC22C, DDOST, KTI12, PEX3, RINL, HIKESHI, PIN1, NDUFB2, PDCD6, COPE, UQCC4, IFRD2, PITHD1, SELENOF, TMED9, PPM1G, LAMTOR1, IDH3B, KCTD20, CCNQ, TUSC2, ORMDL2, POLE3, SNRPC, SLC66A2, MED29, PRPF19, PSMA1, CTNNA1, EIPR1, ISOC1, MAD2L1BP, MYL12A, XRCC6, BID, NPTN, PRXL2C, BSDC1, PSMA6, FAM32A, PSMC2, ATP6V0B, NELFE, PEX10, SOD1, PAPSS1, COPS8, MRPL49, OGFOD3, PJA1, EIF4A3, PGRMC1, CCDC22, ANAPC15, AIMP2, RAB35, GLOD4, SLC25A17, JKAMP, CIAO2B, PSMB1, IDNK, CDC42SE1, VCP, PUF60, WDR46, RNH1, H3-3B, RANBP1, NHP2, NMT1, SAP18, RBFA, ZNF593, HSBP1, POLR2K, ARF1, MTCH2, PRR13, CYC1, COA3, NME1, UBB, MAN1B1, TMEM165, DHPS, COQ10B, ATP5F1B, OS9, GLUD1, PSME1, TXNDC17, NEDD8, CD2BP2, PHF5A, ATG101, ZNF511, SRA1, MRPL13, MRPS16, PSMB4, APEH, ARL4A, RCC1L, PSMC3, POLDIP2, CHMP5, SF3B5, GHITM, KAT5, ESRRA, SLC39A9, UQCRQ, MRPL43, PDCD10, SMUG1, CLPTM1L, BPNT1, MRPS26, CLTB, SH3BP5L, LST1, CENPB, POMGNT1, COMMD1, CLP1, ALG1, LRRC59, MRPL21, ATP5F1C, NIP7, CHCHD4, SDF2, COPB1, RTCB, TRAPPC4, SLC39A7, ACADS, MOGS, ADPGK, PSMD8, ERH, PSMC1, SEC23B, PFDN6, SUCLA2, GSTO1, PSMC6, SSNA1, CTBP1, HYAL2, RNF5, ATP5MC3, PPCS, PGAM5, FH, TSG101, SNU13, SKIC8, COMMD5, NR1H2, MCEMP1, SNAPIN, IST1, CAPZA1, PHB1, BCAS2, ERAL1, COMMD10, ATP5MF, EMC10, COXFA4, ANXA7, ARPC4, THAP4, NDUFAB1, NIT2, C1QA, DDX56, MRPS23, SLC35B1, MFNG, TMBIM6, UBE2N, PREB, ACTR10, GPN2, SLC39A1, TREM1, ADSL, RNF25, DBR1, SNX12, C1orf174, MRPS35, IFI27L2, PSMC4, PSMB6, MALSU1, TMEM205, EXD2, C1orf216, TRUB2, MRPL50, ADPRS, STX12, CCT7, COMMD9, ACADVL, PPM1M, RPN1, ANAPC11, NCF4, S100A6, UCK1, PPIL1, CDC123, SELENOT, GTF3C6, AKIP1, GMFG, TMED4, PSMA4, EXT2, NABP2, TTC1, RRP9, PRKAG1, GET3, SRSF3, HARS1, OTUB1, COX7A2, SLC52A2, TMED1, GOLPH3, TWF2, SAYSD1, OXSM, PPP1CA, ZNF576, PSMA5, RNF185, PSMB3, ERGIC3, FLOT2, PNPLA8, FEM1A, DTYMK, MLH1, HPS6, SNX17, ANXA2, DCTN3, MPDU1, RABEPK, TUBB6, VBP1, TRMT6, ALG5, HRH1, TP53RK, EXOSC4, PPIH, MANF, ZNF32, ELOVL1, LYAR, LSM4, HK1, PRPS1, TIMM50, YIF1A, RAB11A, PSAP, MYL12B, SELENOK, FARSA, TMED3, EMC8, NOC2L, PQBP1, NXT1, GNL1, GLRX3, TRPV2, CYB5B, MRPL14, RNF187, OASL, AP1M1, BCL7B, APEX2, NDUFB10, SEC13, KIAA2013, NDUFS7, UMPS, NDUFB7, SRI, NDUFB6, GSDMD, TMSB4X, PSMB5, RAN, UQCRC1, VPS72, HSD17B8, NDUFA1, FADD, ABCF2, NUP42, ZPR1, PTRH1, HSD17B10, MICOS13, CAPZA2, DDX23, PES1, PRMT1, WDR83OS, DPH2, GOT1, ROMO1, DDAH2, COMMD4, RTF2, POLR1C, FAF1, ARMCX6, ENOPH1, EMC4, UBL5, NUDT22, MRPL11, DNAJA1, DECR1, ENY2, FBXO33, BRMS1, TRIR, DPP3, ZC3HC1, TSR3, MRPL24, SNX2, RANGRF, MYL6, PSMD13, SDF4, RUVBL1, FUNDC2, EIF6, CCT2, MGAT3, PSEN2, ATP5PB, MAF1, S100A4, TIMM23, COX8A, ATP6V1E1, PSMD4, RBX1, NDUFA6, ALKBH4, YARS2, APTX, SLBP, ACTL6A, AP1S1, MDH2, COX5B, SUCLG1, PRPF4, PSMB7, STOML2, MRPL55, CDC42, CCDC51, RAP1GDS1, YIPF2, OAZ1, STUB1, HMOX2, DDX49, ENSA, GRWD1, ATP5F1A, PDIA4, SELENOS, CLIC1, MRPS11, LCP1, CLTA, TEX264, MDH1, ENO1, PPIA, EIF2B1, COPS7A, DGUOK, ANXA5, GRHPR, RER1, SIRT6, ARPC2, LDHA, MSRB2, CASP1, TIMM17A, DCTPP1, TIMM22, COX6A1, CALM1, NUDCD1, PGK1, ALYREF, CENPX, RBM42, VMA22, NDUFB3, TBCB
Column: NIHMS1693697-supplement-4.xlsx-Gene_Module_12-AAR2
Caption: and 40 negative correlations among 24 cell populations and 26 gene modules (Figure 5A; **Table S5**)

Genes (640): OGFOD1, B4GAT1, ATP5F1E, MRPS5, RHEB, PROS1, TMEM258, VDAC3, GNG10, CYCS, ATL1, NLRC4, VDAC1, PPP2R3C, RAMAC, C19orf53, ARF3, RAB18, RNF40, THYN1, LAMTOR2, BRF2, EIF2S2, HADHA, MAGT1, CNIH4, RRP15, INTS14, TMEM101, CASP10, MRPL1, CBR1, PIGS, MRM3, YIPF5, NINJ2, SNX3, STARD7, MRPL51, TMCO1, WDR41, KIAA1191, SPOP, CBX3, DNAJC8, TCP1, PI4KB, MAPRE1, ALKBH5, COPB2, BTF3L4, ODC1, TMEM203, RPP30, COQ5, WRNIP1, ATP6V0D1, COQ7, SUMO3, MTIF3, YIPF6, FUCA2, SDHAF4, YIPF3, HSPA13, COX14, ABHD5, PIGN, TMEM9B, MRPS15, SART3, HPS5, MISO1, BNIP2, TOR1A, COX4I1, TBCA, DNAJC19, UBE2G2, MS4A4A, GALNT11, PSMG1, MRPL39, MTX2, CD164, REXO4, TMBIM1, DYNLT3, RIOK1, OSTF1, VTA1, MRPL57, DRG1, EID2, PDAP1, FIS1, ATG5, POLR1F, NUP37, AIMP1, TOMM5, RBM8A, NUDT15, ARMC1, MPV17L2, ATP5PD, PELO, VPS18, EIF4E2, HACL2, RNF11, DLAT, LYPLAL1, PPP2CA, SEC61G, TSPAN31, DPY30, CUL4A, PPP1R8, ATP5ME, TXNL4A, CHMP2B, RIOK2, RP2, TIPRL, GART, IER3IP1, KLHDC3, ARFIP1, MED18, PIGK, ODR4, SUPT4H1, TTI2, NDUFA5, RNF149, VMA12, RBBP7, IMP3, RDH11, MED31, ARMC8, TRAPPC3, SUB1, UQCRFS1, FBXL5, FARS2, GPN1, PEX13, ZCCHC10, NSL1, PCMT1, SURF1, PYURF, SLC25A46, PPP1R7, ANKRD40, LSM5, FABP5, NADK2, COA6, EMC3, RPN2, ADSS2, C6orf47, NFU1, CBFB, SLC25A24, MRPL47, DNAJB11, AK6, TSNAX, PPA1, MMADHC, RPUSD2, UXT, EMG1, DNAJB12, PCGF1, COPS4, FAM220A, ASNSD1, MRPL48, IARS2, TIMM13, RECQL, BUD31, MOCS3, PTPN6, ELOC, CCT5, NDUFA2, SDHB, EIF3I, ERLEC1, POMP, CHMP7, GSKIP, CHCHD7, GALK2, SMIM30, ACOT4, CAAP1, BBS7, HINT2, CUEDC2, PNO1, GTF2E2, SELENOH, BCAP29, POLR2C, SPINT2, SSBP1, MRPL3, GTPBP6, DCTN6, TPK1, UNG, SDE2, PPIB, GNAI2, COA5, SDHA, SKP1, ATRAID, MRPL27, PPP2CB, MINPP1, ARMCX2, ALKBH1, VAMP7, DDB1, HMGN4, DHRS7B, GATB, NANS, NDUFS5, SNRPD3, DRAP1, AAMP, UTP23, UTP11, SPCS3, PEX7, HNRNPK, TMEM126A, MIS12, TMSB10, STRAP, TMEM248, FAM89A, OSTC, PSMD10, ARL2BP, ADD1, RNF8, HNRNPDL, YWHAE, BTBD10, ARL1, NDUFA8, FASTKD2, SNRPD2, DAD1, SNRNP40, NUDCD3, DNTTIP2, HSPA9, CD46, LEPROT, PFDN1, MRPS14, AIRIM, MTPN, SRP9, LMAN2L, ACP1, PWP1, STAC, RAP1B, UQCR11, EXOSC2, LAT2, RBMX2, DNAJC14, PYCARD, RPP40, PDIA3, ZNF230, POLE4, FUOM, FUNDC1, ZMAT2, ZUP1, MED30, FIG4, MRPL18, BLZF1, WASHC3, STEEP1, VPS29, AIP, SPTLC1, CCT3, NDUFB8, BST2, EDEM2, SHQ1, OXR1, PDIA6, RPA2, TMX1, TIMM8B, PSMD1, ABI1, GLO1, POLR1H, ABHD10, ALDH1B1, KARS1, WDR47, CNOT8, SEC61A1, MAK16, EXOSC3, KDM1A, ZMPSTE24, HAT1, LAMTOR3, MED8, DIMT1, HINT1, SLC25A26, SF3B6, BET1, TM9SF2, PTPMT1, NIF3L1, NIPSNAP3A, TFIP11, ZCCHC17, SLC3A2, PTRH2, RETREG3, TMEM126B, CWC15, TERF2IP, TMEM50A, ATP6V1G1, NDUFS3, HNRNPF, FAM174C, HDDC2, UBL7, TRAPPC13, C1QBP, ETFA, SLC25A3, MRPS18C, POP4, DCUN1D5, MRPL40, MRPL22, MICU2, DERL2, FASTKD5, MSANTD4, YWHAB, NPM3, MRPL32, CMTM6, EIF2S1, SCP2, MRPS7, YWHAH, ATP5MK, PET117, SDHD, CATSPER1, CCDC25, MAP2K1, ATP6V1D, COA4, CUTA, LAGE3, YKT6, NAA50, MPC2, MRPL9, MRPL16, TRUB1, ILF2, TINF2, GLIPR2, GNL2, SMCO4, RRP36, NGDN, TMEM87A, GPD1, SUMO1, SRSF10, OAT, TMX2, MRPL17, DTD1, EARS2, ANKRD27, CALCOCO2, DHX15, DNAJC3, MAIP1, ETFDH, UQCR10, YPEL5, MPI, NIPA2, SFT2D1, GTF2H5, HBS1L, GLE1, STARD3NL, NKIRAS1, QTRT2, RNF114, SERPINB1, PAIP1, MRPL15, SNRPB2, UBE2D3, OSTM1, UBL4A, TRMT10C, BLOC1S2, OTUD6B, VPS51, NDUFA10, XRCC5, CSTF1, PIGF, GPSM3, CNEP1R1, SAR1A, ELP5, CALM2, CNPY3, COQ2, IFNGR1, AMIGO2, CHMP3, TMEM147, DCAF11, PAFAH1B2, BECN1, ARPC5, EIF2B3, LSM10, SLIRP, NDUFA13, GCDH, UFM1, CEP15, ZMAT5, PAK1IP1, SNX4, SLA, NDUFS4, AKIRIN1, SEC61B, FBXO4, PSMD7, CD53, SUMF2, HCLS1, SNAPC5, EIF4E, NAB1, ATG4A, TRMT112, GTF2B, NUP88, ARL6IP5, ATP2C1, LSM2, NDUFS6, SNRPG, TCEAL8, BLVRA, VAMP8, ABCF3, PSME3IP1, DCTN1, EIF4H, ZDHHC3, ECHS1, GRPEL1, UBE2D2, DDT, NAPG, SF3A3, SNX14, PLAAT3, HSPA14, GNAI3, LYRM4, UBE2F, NSMCE1, MRPS18B, ENPP4, RLIG1, GLRX, SEPTIN7, IDH3A, GNPAT, HNMT, CFAP36, RNF181, PSMA7, NEU1, MIMS1, BRK1, MORF4L2, ACAT1, SDF2L1, RAB10, CMTR2, POLR2G, TMEM273, INTS10, EXOSC5, COX17, ATP6V1H, SLC39A6, ZBED8L, GNL3, SIL1, TRIAP1, SRSF1, UNC50, CCNC, VAPA, DCAF13, MCRS1, CDK4, MTERF3, TOR1B, LCMT1, SEC23A, CAPG, ALDH3A2, ATP6V0E1, TMEM219, LAMTOR4, LSM3, TPMT, TXNDC12, SRP54, PDCD2, ELOB, JAGN1, ADPRH, RNF7, TCEAL1, SERPINB6, TMEM230, ISY1, TOMM22, GCA, PDE12, LENG1, RRAGB, VPS35, GPKOW, STK16, ZNF622, HENMT1, SRPRB, PLRG1, KGD4, POLR2B, RPF1, RNF220, PEX19, CSTF2T, F11R, EXOSC6, TXNDC9, COX6C, SASH3, TYW1, MEA1, RARS2, POLR2L, MGST2, GOLGA7, STAMBP, ERLIN2, CHCHD1, TAF5L, CDC37, EXOSC7, CAT, ST7, CASP6, EID1, WDR12, MTMR6, NUDCD2, C1D, BCAP31, HCCS, GTF2A2, RFK, RPL26L1, BIRC2, SERTAD1, CARD16, DPM1, ARPC3, ZNF613, HARS2, DMAC1, CETN3, IFI35, NDUFAF2, HAX1, TAF11, MRPL35, NUP93, EMC7, APH1A, NOLC1, MIEF1, UTP18, SAMM50, SMIM26, LYPLA1, GNPTG, SMG8, RNASEH2C
Column: NIHMS1693697-supplement-4.xlsx-Gene_Module_13-AAGAB
Caption: and 40 negative correlations among 24 cell populations and 26 gene modules (Figure 5A; **Table S5**)

Genes (243): IL6, CPNE5, IFFO2, KCTD14, GOLGA8A, EDARADD, GPBAR1, SMIM1, RIPOR2, BCL9L, TIAM2, AFAP1L2, TCF4, SLC16A7, DNPH1, RRAS2, TBC1D10A, SYNE3, RAB3D, INTS6L, CCL22, LIF, MAP3K14, RBM38, PROK2, COL5A1, KCTD7, EVC, YPEL3, P3H4, AFAP1, PHF19, FOXD1, BCL2L14, CLTRN, EGR3, ITGA2B, COL18A1, CBFA2T3, ADD2, SYT17, TNFAIP3, UCK2, UPB1, GNAO1, YPEL1, NBEAL2, PDZD4, ANXA2R, STXBP1, LRRC75B, RASAL1, SLC8A3, GAMT, DIO1, NECTIN3, BNIP3, CD200, SALL2, JADE1, SLC5A3, RORA, BICDL1, BMAL2, KCNH2, CDK15, RASGRP3, IDO2, GLCCI1, STAP2, ADGRG6, C1orf115, SHROOM3, PRR5L, SCN1B, GNB5, DYSF, SBF1, TNNT2, XYLT1, CD177, SULF2, PREX1, CLIC3, SATB1, PRSS36, EVC2, TBCD, NDP, BICD1, GDPD5, RUNX3, PGLYRP2, MTCL1, IL33R, B3GNT9, TPSAB1, KLRC1, SLC7A11, OFD1, TSPAN2, NLRP6, DGKD, ENO2, DGKA, COL19A1, ST6GAL1, UIMC1, APBA2, AFF2, HELB, REPS2, FCER2, C4A, MMP25, CACNA2D2, ST8SIA1, SAG, KCNK10, ELAPOR2, GRID2IP, ZG16B, MS4A2, TNFRSF11A, SLC7A6, KLF12, TP53INP1, SLC14A1, SYTL3, RTKN2, BACE2, PHLDB3, SNX25, PIK3R6, TPCN1, TNFRSF13C, EPHA4, CACNA1H, FAM43A, SSTR3, ANO9, MRC2, PLAT, HIC1, PTGER2, SIRAL2, PLXNA4, CHD3, NR5A2, BMP2, SPHK1, CRACR2A, EBF1, ANKEF1, SMPD1, NCK2, OXCT1, SYNJ2, DKK1, LILRB2, LTF, AKNA, SPATS2, AEBP1, ADAMTS17, ATP2A3, PDE7A, PCBP4, SNX22, CHST15, SDR42E2, SCARF1, SERPINF1, BCL3, RHOBTB3, PCNX2, JAM3, CA5B, GATA1, SV2A, ERLN, BANP, SERPINE2, PLD6, PXYLP1, SLC12A3, SCUBE1, ADAM22, MYCL, SPIB, COL24A1, ADM2, NUDT8, RBKS, SLC18A2, PITPNM2, RNF144A, RGL1, NTNG2, HDAC7, ZNF532, ITGB7, SLCO4A1, C2CD4A, LIPE, C3orf70, N4BP3, GATA2, PARD6G, SEMA4A, POU6F1, CHIC1, TKTL2, IGSF9B, DACH1, MEGF6, GEM, KAT2B, ZC3H12C, P2RX5, EPHB1, DBN1, HIVEP2, KIT, ENTHD1, RAPGEF6, CCNI2, MAST4, ADORA2A, PAK3, ASNS, AZIN2, SSBP4, ASAH2B, MARCHF9, OBSCN, ENPEP, CRLF2, ROR1, PRKCB, MYL9, HLF, CRISPLD2
Column: NIHMS1693697-supplement-4.xlsx-Gene_Module_14-ACPP
Caption: and 40 negative correlations among 24 cell populations and 26 gene modules (Figure 5A; **Table S5**)

Paper: PMC8133874 (part 4 of 6)
